Paper: PMC9530044
Gene lists read by software from the paper's tables and supplementary files (Rummagene). Names were converted to human gene symbols, whatever the organism studied; row order is not kept.

Column: fcvm-09-971543.nxml--Unnamed_0
Caption: by the MCC algorithm on CytoHubba. Details of these hub genes are shown in **Table 2**  50 hub genes identified by MCC algorithms of CytoHubbaNDUFS3NDUFS7NDUFAB1NDUFS8CYC1NDUFA9UQCRFS1NDUFA8NDUFB6NDUFB9UQCRHNDUFB5NDUFS6UQCRBNDUFB3NDUFS4NDUFC1COX7A2COA6UQCRHLSDHDSDHAPDHBCCL2CXCL8STAT3HIF1ACTNNB1TP53IGF1TIMP1ICAM1PECAM1SERPINE1VCAM1EDN1DLATADIPOQHMOX1SPP1
Genes (40): UQCRH, SDHD, NDUFS8, PDHB, PECAM1, TIMP1, NDUFS6, NDUFA8, NDUFAB1, CXCL8, SDHA, HMOX1, HIF1A, NDUFS3, UQCRHL, ADIPOQ, NDUFB5, COA6, NDUFB3, VCAM1, NDUFC1, NDUFS4, NDUFS7, NDUFA9, NDUFB6, TP53, CCL2, CYC1, IGF1, EDN1, CTNNB1, UQCRB, DLAT, SPP1, SERPINE1, UQCRFS1, NDUFB9, ICAM1, STAT3, COX7A2

Column: Table_1.XLSX-Annotation-hits
Caption: The results of GO/KEGG analysis of DE-mRNAs from Metascape online resources are shown in **Supplementary Table S1**  Click here for additional data file
Genes (1587): HSPB3, SMC2, TLR2, KLHL8, SH3GLB2, NOX4, RGS6, SLC25A39, ZEB2, DNAJC19, GMPR, ISOC1, RABGAP1L, THRA, DDX21, HIP1, GRAMD4, ARHGAP23, DTWD2, PNP, INSYN1, PAPSS2, C19orf33, CA14, FMO2, SMIM5, YIPF1, ATP5MF, NUPR1, TMEM182, RRM2B, ATP11A, SGCD, FRMD3, FITM1, DDB1, ZNF283, ESD, CDC14B, PUS3, TTC1, MRPL33, SLC25A12, AEBP1, INSIG2, USP22, CCDC32, GTF2A2, RGS4, TCF21, NDUFA5, CFAP126, GLRX, MLLT11, SMAD3, AATF, FYB2, RRAGD, CARM1, IFITM2, TMEM47, FBXW5, PDPK1, PPARGC1B, AAGAB, ITM2A, TMEM43, ACKR4, PHLDB2, CPNE4, STIM1, ADCY5, PTBP1, RMND5A, MIX23, DLD, MRPL44, PLPP7, STING1, METTL25, ANGPTL4, LRRC8D, SLC6A6, SIRAL1, ADSS2, PRRC2B, CD24, TP53INP1, H3C6, RAPGEF5, SELENOP, PHKA2, CISH, ATP11C, ITGA5, ATP5F1B, NOLC1, ACSL5, NR4A3, PLCXD3, ARRDC3, ACAA2, ZNF460, TMX4, FPR1, IFT57, HSD17B8, LMOD3, SPRING1, SNRNP25, PARP2, LDAF1, PKP2, ELL2, CST7, ADAM23, CDR2, EYS, UBALD2, EBF2, KBTBD6, PDE1A, FAM217B, CYCS, MT1M, EDNRA, TNFAIP6, DMAC1, TSPAN13, PGM3, MAP3K3, SNAPIN, HAMP, UQCRFS1, IL1RAP, GFUS, GATB, WDR3, TFDP2, MICOS10, ARL4A, FHL2, TNIP1, HES1, CNTNAP1, GK, SERPINB1, RALGAPA2, NEK10, HBG2, LPCAT1, CPT1B, DAXX, RBP4, MFAP5, ZSWIM1, LIN9, IMPA2, MRPL58, NDUFC1, NID1, SPACA9, RNASE1, FGF12, XPO5, ACKR1, AGK, DHRS7C, ADGRL1, KGD4, RIC3, CYC1, LIAS, NHLRC2, BCL6, RTL8B, EIF4A2, CR1, MAPK4, GAB2, ACBD5, ZNF587B, NUCKS1, ANP32A, ACTN1, SACS, PRELID1, KLF10, NDUFB9, BEX1, MYH9, VDAC3, IL3RA, ADAM10, ADGRL4, EDN1, CSNK1D, NDUFS7, CFAP20, KCTD10, MCAM, VCL, HIGD1B, CAV1, GOT1, FNDC3B, MYL7, SORBS1, KLF12, STX2, STK3, CMIP, PABIR1, SSNA1, CACNB2, PHLDA1, INO80B, INSR, APOC1, MRPL36, ABCC5, PRR13, MS4A4A, ANGPTL2, ATPAF2, MSMO1, WDR46, ISCA1, SMCO1, PMPCB, PDZRN3, PELI1, FHIP2B, PRICKLE1, CA4, PAPPA, MRPS14, GOT2, NAV2, TNFRSF1A, LYVE1, KLHL24, ATP5MJ, RORB, CFAP97, RPL22L1, NUDT6, MEIS1, DBI, RHOBTB2, C1QTNF1, ACTC1, SRPK1, HSPA1B, MT1X, TUBA3E, SLC26A2, GLI3, EXOG, ACADSB, C6orf136, PIKFYVE, MT1H, USP12, STEAP1, PRKAA2, ACTR3, MLH1, EPB41L4B, ZNF780B, MYC, NIFK, SGPP2, DDIT3, FNBP1L, ZNF385D, MKKS, LDLR, CDKL5, POF1B, LDLRAD3, ETS1, S100A9, XBP1, HDGFL3, SLC25A40, CDC26, HSPB6, ATXN7, GBP2, ZNF841, ANKRD1, FGL2, CDH13, ICAM1, PLXNB2, CDH11, ZNF436, ATP5MC3, MGST3, RCL1, TMEM165, NR1D2, UQCRHL, MBD1, SQOR, PHB1, LY6E, C1QB, EIF1B, HMOX1, KLHL38, RAB20, TOB1, DAP, FNDC5, FCGR1A, IFITM1, IMPDH2, OAT, COX10, PANK1, F2RL1, PANX1, S100A11, HECW2, MYOM1, AK2, EPS15L1, PPBP, GJA5, PLIN2, HIGD2A, DNAJB1, SELL, TNFRSF11B, AQP9, ADIPOQ, CPT2, DXO, GNB2, SMYD1, TMEM14B, LCN6, H1-1, MRPL48, B3GNT5, LDB3, KCNJ8, YBX3, RASL11A, SLC7A2, SLC7A5, TCF25, YEATS2, TFDP1, MITF, VPS54, COX7A2, DLAT, TEAD3, FADS3, NXPE3, COQ7, SMIM11, IPMK, SLMAP, CISD1, CAT, MAPRE2, SERPINE1, AGTR1, STK17A, FAM177A1, MYOZ2, PMVK, PRADC1, SMAP2, FAXDC2, RTN4, PNO1, MARK3, EIF2AK3, DNAJB9, STRIP2, RPS13, UBR3, ALDH1A1, IER3IP1, SMG1, HTATSF1, DYNLT3, BLCAP, NCOA4, SLC45A4, POLR1H, ARHGAP42, CDKN1A, LMBR1L, NNT, NOP58, PTMA, IL33R, SMURF2, RCN1, ATP1A3, MRPS33, CASZ1, B4GALNT3, MEGF8, CS, COX6C, XIRP2, UBAC1, MRPS10, UPP1, RGN, BDH1, ERVMER34-1, NDUFA8, NHERF2, LEAP2, KXD1, TAP1, NDUFA2, TRMT6, COA6, ZNF814, COX17, MRPS23, SMC5, F8, MTERF2, CYP4V2, SDF2L1, BCKDHB, ZNF22, C5AR1, KRT8, STC1, OSBPL6, CCL3, GRAMD1A, ARF3, SLN, SHISA3, ADIPOR2, MAD2L2, GTPBP8, GSTK1, C1R, PBX1, ITPRIP, PTGFRN, ARPC3, F13A1, ALPK1, FGFR1, TAF10, UQCRB, TEAD4, NAV1, CERK, PGM1, NABP2, YIPF2, CCNL1, PFKM, SERPINE2, APCDD1, PLAUR, ATF4, COX6B1, NDUFS6, SLC25A30, NTPCR, ZFP3, CLIC6, TLCD3A, ACOX2, EYA1, TRIM8, PAQR9, USP2, LPL, NEO1, NDUFV2, VBP1, CLYBL, ACOT13, PTPRE, NECTIN2, FASTKD1, KAT6B, EBP, ERO1A, SUN1, FOLR2, TUBE1, OTULIN, GABARAPL1, ARG1, GPAM, TLN2, TXLNA, PLSCR1, GABPB1, TRMT61B, VSIG4, ZYG11B, JAM2, SAMD8, PPM1K, PIP5K1B, CYYR1, BLM, SFRP1, SLC38A11, DLL4, LPAR3, MALSU1, BTAF1, NT5C1A, ZFP36, HAND2, EBF3, HILPDA, EDIL3, DECR1, ASB11, PITPNC1, SPDYE1, ERCC6L2, RIPK2, DISP1, PRAF2, ABLIM2, OLFM4, CBFB, LRRC14B, PEDS1, GTF2IRD1, ZFPM2, GTF2E2, MBD2, NSF, PIK3R1, EVA1C, NOS3, NFYC, PAIP2B, WTAP, NRIP1, KIFAP3, HLTF, TMEM242, PNPLA4, TNFRSF21, NINL, ATP13A3, LSM2, PCDH7, FNIP2, CCL11, C15orf61, SUOX, CASP4, ODC1, WDR43, TMEM14C, STARD13, SEMA3C, RNF217, ADH5, MTUS2, MYOM3, SNAP23, CP, SPATS2L, SLCO5A1, SLC25A3, MRPL16, HDAC7, ABR, WBP1L, KCNK1, GRB14, SLC29A2, LRRC1, ITGB5, TIMP1, R3HDM2, NRBF2, C10orf71, TBX5, CLGN, MPPED2, ING3, TFAM, CFB, LYN, NR1H2, P2RY14, CCDC68, MID1, FIGN, ASPH, BCOR, NDRG3, SLC25A26, RNF24, MLF1, MRPL27, LNPK, PTER, DGKD, RHOC, TMEM144, SEPTIN10, LITAF, SERPINA1, DDO, SLC71A1, NRSN2, VSNL1, MYL9, EBF1, MLYCD, PLA2G5, FABP4, PCDH17, CAVIN4, SLC9B2, ATP2B4, CDCA7L, MTSS1, UGDH, RUSC2, CCDC141, KHDRBS3, TFPI2, MSTO1, RAI14, PSD3, TMBIM1, BASP1, ZDHHC2, RDH10, RPL22, CMBL, RBBP8, TIGD7, ADGRG1, FXYD5, GPR22, GUCY1A1, CHRM2, FLOT2, SIRPA, ZNF326, SUCLA2, RRAGC, IFI16, ARL8A, ENO3, TPSAB1, SLIRP, EIF4A1, ZYX, TM4SF1, CHRDL2, UBQLN4, TCEAL9, ATN1, TMEM88, PLCL1, ARHGAP10, RPP14, ITGA6, HMGN1, SLC39A7, FN3K, ATP1A1, CTNNB1, PLA2G2A, SLC38A3, GCLM, NR5A2, MRPL35, MMP15, CD55, SEC24A, HIPK1, AGO2, AP3D1, PTDSS1, HM13, DDX60L, SLC25A11, ETFDH, MVP, DEFA1B, RAB31, DENND4A, ST8SIA6, PPP1R3A, GPR3, ZNF431, HACD1, SELENOM, CMC1, RARB, AIFM1, ANGPT2, MGLL, PLOD2, CHCHD7, CYREN, JAK2, RASSF8, ARMCX6, SERINC2, SLC25A37, STRBP, FSD2, CYBB, TMED9, METTL1, CCL18, TNFAIP1, AKAP1, PLSCR4, NDUFS1, UCK2, COQ10A, TTC4, RTN4RL1, SYNJ2BP-COX16, FNIP1, NCEH1, PTX3, RPLP0, GAB1, HOMER1, ASCC2, LSAMP, DCUN1D2, SLC11A1, SLC2A12, EMCN, SEH1L, CDC42SE1, PDLIM7, CLASP1, RHBDL2, LY75-CD302, SLC2A3, ETV6, BTNL9, MID1IP1, RIMOC1, SELENOS, RRAD, PDLIM3, THBS2, BAZ1A, SLC29A1, TPM4, CEBPD, NDUFS2, SEMA4B, DPY19L2, TRIB1, HBD, VIT, SHC1, NOP14, RALB, TLCD5, HAS2, HSPA1A, STAT3, PPRC1, RNF146, PTPN3, HOGA1, AQP1, DEPP1, QRSL1, PTCH2, RGS5, ZNF622, NUP188, BMP5, FBXO40, GPNMB, ANKRD2, RNASE6, RASSF5, ENAM, RELB, TDG, UBE2J1, GPR34, TREM1, NME1, KCNJ2, VEZF1, IFIT1, PPP3CB, PPP1R3C, NOC2L, POLR2F, ANO5, ERMP1, MRPL34, DLK1, NDUFB6, PLP2, GLUL, PPARD, PDE7B, DYNC1LI1, GGCT, TIMM21, AS3MT, AGTRAP, CXCR2, OXCT1, SDHA, MRPS7, COX8A, TIMP3, IL4R, NID2, TMEM126A, RWDD2B, NIPSNAP2, ADAM19, ASRGL1, MRPL39, GATM, PPP1R12B, ALAS2, ARK2C, RNF122, CEP170, KIAA1217, RGCC, CIAO2A, FAM78A, RAB8B, TOMM34, CSRP2, CSNK1E, NET1, FUNDC2, DAG1, ATP5MC1, GXYLT2, EMC6, ADAMTS1, SLC20A2, PDP1, HRH2, DDX23, YARS1, IL1R1, NUDT3, PPP1R1C, ARHGDIA, ACAT1, CYSLTR2, SLC41A1, ERI2, SELENON, KIAA1586, PGAM2, PER2, PROK2, IL13RA1, B3GLCT, ALPL, NDUFS3, TMEM54, TMEM203, CLCN3, ZNF684, FCN3, LSM3, NOB1, MAPKAPK2, CYP1B1, SMIM20, UBOX5, TP53, ASAP1, RAB1B, ERBB4, GFPT2, IP6K3, ARL6IP5, GCSAM, TACO1, HVCN1, DEFA4, TMEM176A, COPZ1, DENND2C, TAF1D, SAT1, GUCA1C, HINT3, KY, SCYL2, IRAK3, IKBIP, UGT2B11, PDE8B, FAM50A, IRAK1BP1, IP6K2, PRDX3, TCP11L2, BHLHE40, S100A8, RFFL, RARRES1, HNRNPF, APOOL, PPP1R13B, SLC9C1, PDHB, HEATR5B, ASB8, UGCG, RPGR, PECAM1, LRRC2, SDHD, ST6GALNAC3, BCL11A, SLCO2A1, PPP1R18, PLEKHA7, TRIM22, AKT1, TRAK2, RPA1, PARM1, MCTP1, CCL19, UQCC5, SPRY1, TEAD1, MRC1, ANXA3, STRADB, GADD45G, DOCK4, C1orf21, IPO11, LGR4, UNC45B, MS4A6A, RNF144B, MTHFD1L, THNSL2, COQ5, CCDC146, MMUT, SCD, NDUFS8, AKAP12, TWF2, IL33, MFSD1, TNIP2, FMOD, SLC16A10, CHN2, KCNIP2, FOSL2, RYR2, PDPN, LRP10, NDUFA9, PRPF19, LSMEM2, RCHY1, IDH3B, FKBP11, GIN1, NFKB2, ASB15, SPOP, PYGM, QPCT, SOD2, IL15RA, ZFC3H1, RUNX1, ENO2, SPOCK1, B4GALT5, PPP4C, MYBPC3, TXNRD1, ACTG1, GLCE, SLA, KCNN2, PABPC1, VAMP7, IGSF5, MT1F, TEFM, SDHB, TKT, PHF5A, IRF6, SERPINH1, MTIF2, MAMDC2, TMEM39A, MIDN, ZDBF2, GJC1, ZNF682, SMYD4, DCLK1, CIPC, RCBTB2, PTPRB, ATXN7L3B, NEB, ENSA, TP53I3, JPH1, GCA, ARFGAP3, CHD1, CA1, NUDT7, VNN2, RARA, SLC3A2, USP54, NAMPT, RRBP1, ZHX3, CD44, SLC30A7, CD177, SEC24D, MAF, LIMK2, FH, LPCAT4, SLC8A1, OR51E1, LONRF1, JUNB, NMNAT1, GNG10, CERS6, SLC2A4, NDUFAF4, NKG7, GJA9, FSTL3, TMEM116, CORIN, COA1, ALOX5, PTRHD1, SRXN1, PGD, TPCN1, RHOG, IGF1, TSPAN14, CTSH, MEDAG, PVR, YEATS4, TWF1, NALF2, CPEB4, CBX5, LCN2, TENT5C, MSL1, VCAN, GRAMD1B, GHITM, PTPN4, RPS19BP1, CPNE5, ATP1B3, TNNT3, LCLAT1, RAB9B, CSRP1, TNFRSF19, UQCRH, MYH7B, SGMS2, IFRD1, ZFX, LRRN3, SHISA5, ACSM3, EFNA1, ACACB, TMEM14A, TFPI, NPPA, PROS1, PRDX5, PDE10A, EOGT, A4GALT, ITGA3, XIRP1, HIRA, MNDA, TIMMDC1, ZDHHC9, PPP1R1A, SLC43A3, KLF13, ENO1, CFH, MBNL3, MMACHC, CLIC1, XPO6, TMEM179B, HIGD1A, GON7, AKAP6, UBE2Q1, LRRC10, AGL, PMP22, TRIM63, OSGEPL1, PCYOX1, CNN3, OSBPL8, CD38, MEOX2, GADD45B, PLVAP, ABHD5, PFN2, RTN4IP1, KLHL2, MXD1, OTUD5, SRPRA, DDX27, PACS1, HEY2, MT1A, ETS2, SLC43A2, IFT122, LARP6, PPP3CA, CPAMD8, SEMA6D, PM20D2, ADPRHL1, TMF1, MRPS31, CTPS1, FLOT1, CPM, DSTN, SH3KBP1, CRIM1, PPP2R3A, NCALD, SYTL3, ANAPC15, C11orf96, LEO1, CALHM5, GNL3, ATP1A2, B3GALT2, PARD3, JARID2, ETV5, CCL2, HHATL, GPR4, PUM3, ACVR2A, PRMT2IP, ASB2, COMMD3, ELMO1, THBS1, ZNF486, EGFR, SCPEP1, BTG2, PI15, SSBP3, PNRC1, PTCD2, CUL5, CXCL8, CDK2, SELENOW, QDPR, ZNF189, TSC1, NDUFB5, NDUFS4, TC2N, KSR1, RHOJ, CELF2, PPDPF, ATP5F1A, TAF13, SLC27A6, CSF3R, PDE7A, RNF10, PCDHB5, IL1RAPL1, DDR2, LIFR, SUCO, NUDT8, NUCB1, TXLNB, EPB41L2, AIF1L, ABHD18, HYOU1, VGLL3, LAMTOR5, SLC39A14, PPARA, OSMR, ME2, UTP4, CCDC93, FABP5, KLHDC3, KLHL31, SYNPO2L, CHL1, CLIC2, LPIN1, TBX20, FAM114A1, AQP7, SMIM30, FGF18, ADAMTS4, INPP5J, TFRC, CLASP2, MRPS28, C4B, CADPS2, UIMC1, CDK17, CD300LG, ARL6IP1, TRPS1, UACA, SP110, COL4A1, TMEM38A, MRS2, ZNF181, SUB1, AIMP2, EIF3M, ELF3, BEX4, TMT1A, THAP6, BORCS7, GCNT2, DPP4, FHL3, LNX1, SHMT2, PPIC, ACADM, LDHA, MARCHF3, DDTL, YWHAH, HK2, HIF1A, TBX3, SDAD1, ENPP2, NOD1, IER3, PTGR2, PROX1, ADAMTS9, LAMTOR3, LANCL2, DGLUCY, HBB, NCOA3, GATD3, MBD4, PRKAR1A, TOM1, CBLB, SLC25A20, ACSL1, BTG1, STAT1, PDE8A, FNDC3A, DHFR, NDRG1, PXMP2, PTGIR, LSM6, TTYH2, MIF, MYCT1, POLR3D, URGCP-MRPS24, RAMP1, RNF19B, CLEC2B, PYGL, MRPS30, SLC2A13, CPEB3, CSF1R, SLC25A4, TRIM55, FITM2, CD36, TIFA, SRGN, NSDHL, NDRG4, PSMA2, ST6GALNAC6, DET1, NUDCD1, SERPINA3, SPHKAP, COX5B, ITLN1, ATP9A, BMERB1, LTBP2, MT3, PTPRK, MARCO, PPIP5K2, PRSS23, PHC2, POPDC1, AQP4, ABCD2, GNL2, IRX3, ZNF521, SVIP, CHST11, HBA2, NFKBIZ, COX7B, BIRC3, NUDT4, CHPT1, TGM2, MPZL2, ITGB3, SNRK, ADGRF5, NPLOC4, PUS7, DPM1, PMM2, SPATA31G1, MCTP2, FTL, RAB15, EFHD2, ALAS1, IGFBP4, INTS10, ZCCHC2, ZNF267, C3orf52, WBP4, TIMM22, CKMT2, POR, RUBCN, PGAP2, ASF1A, SNRPC, GHR, SYNE1, SMPX, GSTM4, SGCG, MRPL41, GM2A, RPP25L, TSPAN12, C17orf75, SLC50A1, PTPN1, SH3RF1, AHSA1, STX11, SINHCAF, CD34, RFTN2, ZFAND2A, ACE2, VIPR2, NDUFAB1, BCL3, TUBA8, BZW1, KCNRG, COLQ, EIF4H, ALDOC, COL12A1, EFEMP1, DLG1, SELE, SCN7A, GPRC5B, FKBP3, ZNF552, RAB35, ZPR1, SH3RF2, HIVEP2, SLC5A1, TUBA3D, NDUFB3, RIPOR2, CHI3L1, FAM180A, RELL1, MCCC1, EPM2AIP1, TMEM135, NUBPL, SLC25A27, HLF, SCP2, COQ3, SSRP1, RNF125, ADGRE2, MRPS17, SPRY4, CH25H, MT1G, PTGIS, G0S2, TWSG1, AIG1, SIK2, MRPS25, ARMH4, SRP19, SPP1, MPEG1, ANOS1, GSTM3, YIPF6, HDHD2, LYRM7, HEXIM1, TUBA3C, STOM, TNRC6B, PDE1C, PYGB, ADHFE1, FBXO3, CEMIP2, VCAM1, ST3GAL6, NNMT, ASB14, BACE2, BICD1, MSN, CMC2, ICA1, HIF3A, GUCY1B1, PAG1, SEC61A1, NPC1, SIK1, LRRC8B, MAOB, UPF3A, TMEM214, SYCP3, ELOVL5, ASB12, SAT2, RAB3A, UPRT, CPTP, SESN1, BCO2, KCTD2, H1-4, RPL3L, SSR3, ARHGAP21, CYP4B1, UCHL1, ALKBH7, ASNS, FPGT-TNNI3K, CUTC, LXN, CYB5D1, MAP1B, MINPP1, SLCO4A1, TIMP4, KLHL7, DYNC1I2, PDK4, IGSF10, DIAPH1, ECH1, HSD11B1, GJA1, INMT, GRB10, SOS2, LYAR, ZFP36L1, RAB13, MPC1, MCUB, NR2C2AP, NREP, LMO7, TNRC6A, LRRC39, PKNOX1, GSTM2, IL1R2, GAS2, TPM3, DNAJC12, SOCS3, RASSF4, LAPTM4B, MMP8, GPC4, TGIF1, APOO, MT2A, S100A4, C8orf33, S100A12, NPPB, RBP1, SUCLG2
